Paper: PMC11597817
Gene lists read by software from the paper's tables and supplementary files (Rummagene). Names were converted to human gene symbols, whatever the organism studied; row order is not kept.

Column: pharmaceutics-16-01363.nxml-Table_1-Transporter
Genes (12): SLC29A4, SLCO1B1, SLC5A2, SLC22A7, SLC10A1, SLC29A2, SLC22A12, SLCO1A2, SLCO2B1, SLC29A1, SLC22A8, SLCO1B3

Column: pharmaceutics-16-01363.nxml-Table_3-Unnamed_0
Genes (7): SLCO2B1, SLC5A2, SLC29A1, SLCO1B3, SLCO1A2, SLCO1B1, SLC22A8
